Source: Rummagene, which extracts columns of genes from supplementary tables. Genes are given as human symbols even where the study used another organism, and not in the table's order.

Genes (10): C3 PRB3 PPT2 MSH5 C6orf47 CLIC1 WHR1 GPANK1 BAG6 C2
Column: brainsci-12-00567.nxml--Patient

Paper: PMC9139119
